Gene lists read by software from the paper's tables and supplementary files (Rummagene). Names were converted to human gene symbols, whatever the organism studied; row order is not kept.

Genes (23): BCL2A1, COL4A2, LAMA3, LAMC2, COL7A1, HLA-G, TF, LAMA1, KRT8, RELB, BDNF, KRT13, KRT7, KRT18, SAA2, SAA1, CD83, COL4A1, CXCL10, TIFA, MYB, OLR1, LAMB3
Column: ukmss-34489.nxml--NFKB_target_genes_that_are_upregulated_in_tumour_tissue_p_0_01
Caption: Fold change (FC) analysis (**Table 2**)  Altered gene expression in a human CYLDtrunc/trunc model.Transcripts that were differentially expressed between tumours and perilesional controls were filtered with the criteria of a 4x fold change and p value of less than 0.01. Overexpressed transcripts are shown in red and underexpressed transcripts are shown in greenFGF3APINABTB2IQCASAA1RPRMRARBCOL9A2USP6IL17RBC1ORF61BCL2A1REPS2CPA6NTRK3RAB6BLRRN5FLJ45803ARNT2EDARKIAA1622MIACLUL1DACT2ADM2SNX22ADAMTS18LOC130940COL22A1MMP7ENPP6C6ORF85GRHL3KRT10ZD52F10TLCD1MUC15SLC19A3RP11-19J3.3CPA4LGALS7ALDH3A1XKRXBNIPLALDH3B2ANXA8LOC144501CST6MICALCLHOPMAP2GGT6PSORS1C2DCTSERPINB13TMEM79FGFR3C14ORF29DSG1KRT1TRIM7SLC39A2FLJ10847LOC342897ATP13A4GPR115UNC93ASBSNTYRP1GSDM1LOC130576FLJ21511C3ORF52WFDC5SLC5A1MLANATGM5CYP3A5AADACL2BPIL2CDSNK5BRDH12DSC1TGM3PPP2R2CIL1F10CA12CCL27PLA2G4FK6IRS3

Genes (78): UNC93A, SLC5A1, USP6, SBSN, COL22A1, MAP2, CDSN, TRIM7, KRT73, BNIPL, CST6, GGT6, MUC15, MMP7, SLC39A2, TYRP1, PPP2R2C, RDH12, PSORS1C2, TMEM79, BCL2A1, SAA1, REPS2, GSDMA, RAB6B, DACT2, SLC19A3, RARB, NTRK3, IL38, WFDC5, FGF3, RPRM, KRT1, PPP4R4, ALDH3B2, ABTB2, DMKN, SERPINB13, KRT78, IL17RB, PLA2G4F, ADAMTS18, KRT10, CCL27, EDAR, ADM2, TGM5, MICAL2, LGALS7, ALDH3A1, MIA, CPA6, CLUL1, COL9A2, ADGRF4, DCT, CYP3A5, GRHL3, ENPP6, CPA4, DSG1, ODAM, SNX22, AADACL2, BPIFC, ATP13A4, DRC11, FGFR3, ANXA8, MLANA, ARNT2, TGM3, LRRN2, CA12, TLCD1, DSC1, XKRX
Column: ukmss-34489.nxml--Gene

Paper: PMC3175103
